Paper: PMC12628542
Source: Rummagene, which extracts columns of genes from supplementary tables. Genes are given as human symbols even where the study used another organism, and not in the table's order.

Column: 40246_2025_849_MOESM1_ESM.xlsx-genes-Additional_File_1_Gene_Panel
Genes (39): GDF3, BBS1, ACO2, PDE6H, SLC7A14, RDH5, NR2E3, ANO5, TTC21B, BBS4, HTRA1, CNGB3, PGK1, IFT27, ABCA4, ELOVL4, CLRN1, CSPP1, WHRN, MCOLN1, TIMP3, GNAT2, SAG, RHO, MAN2B1, VPS13B, CACNA2D4, NPHP1, KIF11, CFB, SLC25A15, PROM1, DRAM2, PRPF6, PEX12, C9, HEXA, P3H2, TRIM32

Column: 40246_2025_849_MOESM1_ESM.xlsx-genes-Unnamed_1
Genes (38): ADAMTSL4, TTR, LRP5, RAX, CEP250, SIX5, ZNF513, COL9A1, GUCA1A, HPS3, COL11A1, ERCC5, SPATA7, EYA1, ASRGL1, RPE65, OPN1MW, IMPG2, TCTN2, RAB27A, ITGB3, CLN3, MITF, RP1, MPDZ, PEX16, BEST1, CDH23, POC1B, OCA2, TULP1, LRMDA, PDE6B, GPR179, TMEM237, AHI1, DHCR7, PEX5

Column: 40246_2025_849_MOESM1_ESM.xlsx-genes-Unnamed_2
Genes (38): BBS2, VHL, TENM3, IFT172, FBN2, CNGB1, CRX, RDH12, PEX7, KIAA1549, CTSD, EFEMP1, USH1C, SLC45A2, PLA2G5, HARS1, OTX2, TSPAN12, MYO5A, RBP4, PRPF4, TMEM126A, RS1, LAMA1, PAX6, CFAP418, ARL2BP, HGSNAT, PEX11B, CERKL, SDCCAG8, CFHR3, FZD4, PCARE, NMNAT1, ACBD5, ALMS1, MC1R

Column: 40246_2025_849_MOESM1_ESM.xlsx-genes-Unnamed_3
Genes (38): GPR143, TPP1, AGBL5, RGS9BP, TUBGCP6, MAK, CLN8, CACNA1F, ITGA2B, RABGGTB, SHOX, NR2E1, CYP4V2, PNPLA6, COL4A1, HPS1, MLPH, CLDN19, TCTN1, OAT, SLC24A5, HPS6, GNAT1, TMEM231, WDR19, LRIT3, ARMS2, PEX3, ZNF423, EXOSC2, DNAJC5, PRDM13, PDE6A, CCDC28B, BBIP1, PDE6G, BMP4, ROM1

Column: 40246_2025_849_MOESM1_ESM.xlsx-genes-Unnamed_4
Genes (38): ABHD12, TLR4, PRPF31, BBS9, RDH11, CEP164, CNGA3, BBS12, SOD1, DTNBP1, PITPNM3, PRSS56, ERCC4, PEX14, ARL13B, OPN1LW, SLC39A5, VCAN, NEK2, TRPM1, KLHL7, CEP78, MFSD8, IMPG1, IFT140, RP9, MAPKAPK3, RPGRIP1L, GUSB, GRN, OR2W3, PEX10, TTPA, ADAMTS18, CPLANE1, FXN, CNOT9, CTNNA1

Column: 40246_2025_849_MOESM1_ESM.xlsx-genes-Unnamed_5
Genes (38): SHH, TOPORS, TBK1, BLOC1S6, HFE, SCO2, TEAD1, CC2D2A, GNPTG, DMD, CFAP410, LZTFL1, RBP3, CFHR1, PEX6, RLBP1, ALDH1A3, CIB2, ATXN7, PRCD, CRB1, ADIPOR1, FBLN5, PDCD2, PEX26, UNC119, PAX2, HMX1, NYX, COL2A1, IQCB1, ZNF408, MKS1, ERCC8, MVK, RABGGTA, TUBGCP4, KCNV2

Column: 40246_2025_849_MOESM1_ESM.xlsx-genes-Unnamed_6
Genes (38): WDPCP, ABCC6, CLN6, PLK4, MFRP, NDP, CABP4, IDUA, CEP41, C5AR2, RGS9, ERCC3, GMPPB, PRPH2, RPGRIP1, TTLL5, NPHP4, CNGA1, SLC24A1, TLR3, ARL6, PHYH, HPS5, CX3CR1, PEX1, RD3, USH2A, FSCN2, BBS7, TMEM216, CTC1, OPN1SW, LRAT, KIZ, PDE6D, APOE, GUCY2D, SLC38A8

Column: 40246_2025_849_MOESM1_ESM.xlsx-genes-Unnamed_7
Genes (38): GRM6, TRNT1, C2, NRL, HMCN1, PPT1, SGCD, BBS10, STRA6, CDHR1, PEX13, LYST, MTTP, ADGRV1, CNNM4, PEX2, CAPN5, OPA3, CHM, YAP1, DTHD1, GNB3, ATOH7, RB1, TYRP1, SNRNP200, FAM161A, MANBA, COL18A1, ADAM9, INVS, DHX38, PRPF3, IMPDH1, PCYT1A, TMEM98, RIMS1, RP2

Column: 40246_2025_849_MOESM1_ESM.xlsx-genes-Unnamed_8
Genes (38): CST3, OPN1MW2, KIF7, TUB, RAB28, CFH, VSX2, RPGR, RGR, BLOC1S3, CA4, ITM2B, AIPL1, CEP290, IDH3B, GUCA1B, SALL2, TINF2, PDZD7, PRPF8, SLC26A4, ERCC2, IFT38, BBS5, TCTN3, HEXB, PGR, GDF6, ERCC6, AP3B1, PEX5L, NPHP3, MKKS, MERTK, ABCB6, TTC8, PANK2, COL9A2

Column: 40246_2025_849_MOESM1_ESM.xlsx-genes-Unnamed_9
Genes (38): INPP5E, PDE6C, POMGNT1, COL11A2, LCA5, PEX19, PCDH15, CFI, ADGRA3, USH1G, TMEM67, HPS4, ARL3, LRPAP1, RCBTB1, SPP2, PLEKHA1, ZNF644, OFD1, TMEM138, RP1L1, TYR, RAX2, ATF6, EYS, CDH3, C3, DHDDS, MTHFR, C1QTNF5, SIX6, GRK1, HK1, SEMA4A, FLVCR1, CLN5, CTSF, MYO7A
